Source: Rummagene, which extracts columns of genes from supplementary tables. Genes are given as human symbols even where the study used another organism, and not in the table's order.

Genes (6): RNF103, EGR1, SSPN, AMT, SOX21, DHRS3
Column: mmc2.docx-4-Gene

Paper: PMC11401553
